Paper: PMC11768873
Gene lists read by software from the paper's tables and supplementary files (Rummagene). Names were converted to human gene symbols, whatever the organism studied; row order is not kept.

Column: pharmaceuticals-18-00079.nxml-Table_2-Gene
Genes (8): GAPDH, BID, PIDD1, CASP8, BAX, BCL2L11, BAK1, CASP9
